Paper: PMC10275980 (part 2 of 2)
Gene lists read by software from the paper's tables and supplementary files (Rummagene). Names were converted to human gene symbols, whatever the organism studied; row order is not kept.

Column: 41467_2023_39059_MOESM10_ESM.xlsx-DEGs_of_MLs-Unnamed_0
Caption: We identified 381 upregulated DEGs and 485 downregulated DEGs in epithelial cells (Supplementary Data **7**)  Supplementary Data 7
Genes (1016): PLAUR, HNMT, KCTD3, CYBA, TOB1, LAMA3, UCHL3, GSTK1, ARPC5L, APBB2, TRAPPC3, OSTC, CLDN4, CHCHD2, TIMP3, RPL21, CD164, MT-CO1, SAP30BP, MAGED2, SERPINA6, AREG, DHCR24, TGIF1, RABGGTB, JUNB, PREX1, ZFP36L2, COX6A1, MANF, PSMA7, GOLGB1, IGSF1, BTG3, FNTA, TGFB2, PHB1, BEX3, DNAJC2, PSMB1, RPS12, NME3, AKR7A2, KDELR2, MDH2, DCDC2, AKIRIN2, AGRN, KRT14, BPTF, CTNND1, ZFP36L1, SPDEF, RPS27, NOP16, ABCE1, LDHA, NUDC, ERO1A, ARID5B, MEGF9, STIP1, SLC7A2, MRPL52, SNAPC1, NBEAL1, IL32, ARHGDIB, HSPA8, DCPH1, SAR1A, NFKBIA, MARCKSL1, MDK, NPDC1, RPS7, TPI1, TRPS1, DSP, AR, THUMPD1, GCLM, ATP5IF1, PNO1, RSRP1, PRMT1, MAGOH, LCN2, SMIM14, RABEP1, DCAF13, SNRPB2, H3-3A, GOLM2, MGP, CXCL8, OSBPL1A, RNF114, FASN, TM4SF18, PSMA4, SNRPE, MT-CO2, DUSP14, GADD45GIP1, SYNE2, UPP1, TRIM47, INPP4B, TPM1, ECHDC2, KRT6B, PTP4A1, NFIX, TMED2, CST3, LONP2, ABCD3, EIF1AX, UFM1, MXD4, ATRX, ZNRD2, CITED1, PTPRF, PSMB3, MMADHC, NUTF2, FBP1, S100A2, FHL2, NHERF1, SAA2, SLIRP, SNRPD2, SELENOS, CD46, MYC, EIF3M, ALKBH7, BUD31, RBP1, TMEM165, NAA50, SLC25A39, RPS15, RERG, TMEM40, PRLR, CHPT1, FTO, NDUFAF2, FAU, PFN1, GTF2A2, C16orf89, PIP, PFDN4, IQGAP2, PSMD12, GLRX3, LMNA, RRBP1, VTCN1, SDCBP2, RPS2, PGR, ERRFI1, TFPI2, RPS4X, AK2, AK5, UGDH, PPIA, MAP3K1, DSTN, PDLIM1, NDUFB9, PTGR1, GNAI3, UBE2D3, NIPSNAP2, GALNT7, ARL6IP5, S100A14, ALG3, ACTG1, RAB1A, TMEM38B, TRMT112, VDAC1, RNF181, GAMT, SPCS3, CXCL16, MRPS2, APOD, EIF5, RPL10, LRBA, CDH1, HACD3, NEK10, PPIF, PGM3, RSL1D1, PSMB6, PDLIM4, GORASP2, GAA, YPEL2, SELENOP, RANBP1, LRRC59, THSD4, UBE2D2, SLC2A4RG, GHITM, HSPD1, MT-CYB, GFRA1, NRIP1, LPP, VCP, RAD23B, ERBB2, FTH1, RPL7L1, RPL4, TFF3, RAD23A, PRELID1, RPL8, S100A13, NUCKS1, CCPG1, RARRES2, AEN, XBP1, TST, SEC13, BIRC3, NELFE, MTHFD2, AZGP1, TUBA1C, EVA1B, AMD1, BRIX1, MRPL47, CHORDC1, MUC1, CADPS2, INHBB, OCIAD2, AKAP12, GLRA3, AHSA1, PKM, SFN, LTBP3, AIMP1, CCDC170, PSME2, C1orf21, ACTB, ERBB3, TMSB10, ORMDL2, ZNRF3, MRPL18, EIF3E, TSTD1, CYC1, CD47, UBE2D1, SRP19, ATP6AP2, LAMP1, CHMP4B, AFF3, BAG3, RPS27A, TCEAL4, YBX1, PLIN2, TNIP1, MT-CO3, FXYD5, DAZAP1, NANS, RAE1, PIEZO2, TMBIM4, CHMP2B, PSMD11, DIRAS3, BLOC1S2, RPL7, AUP1, SULT1A1, CMBL, RBM8A, ANAPC11, CD63, ADAM10, RPS19BP1, TFF1, TMEM147, EGR1, SEC61G, SLC3A2, ALDH7A1, BTG2, RBCK1, PHLDA3, RPS19, GAPDH, LGALS3BP, DGUOK, ZNF91, TATDN1, AHCYL1, CDC42EP1, SRI, NOP58, SEC14L2, OSMR, CCT7, TTC39A, PPP2CA, EIF2S1, RPSA, YIF1A, SH3BGRL, GLIPR1, ILF2, EMC4, SQSTM1, CLTB, NFIA, NOB1, ADD3, TMED4, CELSR2, PEBP1, TNFSF10, TCP1, CCL20, MRPS18C, ODC1, GCC2, NIFK, SPTAN1, BCAR3, TCEA3, HNRNPDL, CORO1C, PSMD14, PPP1R15A, ADK, CXCL3, NAA10, JUND, FAM3C, CALML3, DERL2, MTDH, CXCL13, JPT1, GRPEL1, CLDN7, STOML2, CXCL2, MAGED1, COPZ1, CXCL1, DNAJB11, EIF3I, S100A8, CTSZ, PLAAT4, PI3, C1QBP, ACTR3, RPL38, NBN, RPS15A, CREB3L4, H2AJ, SRM, ATF4, SNU13, HNRNPH3, ZC3H12A, RRAS2, RSL24D1, SCGB2A1, PRDX1, ACTN1, MYDGF, TIMM9, ARF1, DNAJA1, WDR74, TXNL1, ZNF593, RPS17, COXFA4L3, EIF6, RBX1, PDCD4, PRSS3, KRT81, PSMA3, TXNRD1, IL20RA, MT2A, STARD10, DDX21, SCUBE2, IGFBP5, BCAM, SLC22A17, RPL19, HCCS, MRPS18A, MARVELD3, LYAR, ENPP5, SORBS2, ARPP19, SOX4, ELOC, RPS6, NHP2, RPS20, CD24, OSER1, TMBIM1, HNRNPA0, HNRNPC, SEZ6L2, TMEM238, EIF4E2, EBNA1BP2, SNX3, VPS13C, CARHSP1, TMEM59, SCGB3A1, MT-ND5, SSBP1, PMAIP1, EIF4A2, NTMT1, PRSS23, PRKDC, ADRM1, HMOX1, NSFL1C, IL6ST, CLIC1, CRB3, LRP2, KRT16, RBBP8, NKTR, SLC12A2, ZKSCAN1, SLPI, OAZ1, VAPA, PRSS8, PBX1, MT-ND3, ALCAM, MT-ND4L, PSMD7, ELAPOR1, YWHAH, BEST1, TMC4, PPP2R2A, KARS1, UTRN, PTGES3, TECR, MZT2B, ARSA, CAMK2N1, SCP2, COX17, MRPS12, EMC6, RPS29, ANXA1, EMP3, NUCLEOLIN, PRDX2, USP22, COX5A, BEX4, CCNC, TIMM50, PTMS, PSMD8, SBDS, CCT5, NIP7, TSPAN13, CCK, MGLL, SERPINA1, TPM4, ECI1, S100P, RPS5, RPL23A, POLR2F, MAP2K3, FKBP1A, FKBP11, RPL35, NOP10, HSD17B4, SEC61B, CD59, HM13, RPL13A, KMT2C, S100A16, HSPA9, NR2F2, MAFF, IFRD1, GRN, EIF2S2, FOSB, BZW1, FARP1, TIMP1, CMTM6, FCGRT, NUMA1, PHF3, MARCKS, RNF126, SLC4A7, KRT80, DIO2, PSMB5, PDCD5, RBM47, TGOLN2, YWHAQ, MUCL1, ZG16B, PSMF1, RAB10, CCN1, EDN1, TINAGL1, TXN, ANXA2, NQO1, SF3B5, SERPINB1, PIGT, TMSB4X, NDUFA6, FOSL1, DDIT3, IGFBP7, ERP29, TFPI, TMEM45B, SRSF3, S100A10, NTRK2, PIM3, PNKD, RALA, BNIP3, SUB1, KRT7, LRIG1, SLC39A6, EIF4H, ZFP36, PCMT1, TLE5, GOLT1B, CIAO2B, PLEKHH3, TACSTD2, RPL27, NXT1, GPATCH4, HINT1, MORF4L1, TSC22D1, CCT6A, HIF1A, ADM, MYBPC1, CRACR2B, MRPL12, CCDC124, WWP1, S100A6, PRDX3, DPH3, WNT4, SELENBP1, RPL15, NME1, MED13L, ASAH1, NOP56, GTPBP4, HMGA1, TRAM1, JMJD6, NPTN, PLAT, SEC11C, MISP, HMGB1, IMP4, PSMD2, AHNAK, CYB5A, SNRPB, RPL37A, BCL2, EEF1D, DAPK3, GSTM3, SGK3, YRDC, TMEM11, PCYOX1, PSMC1, TIMM44, SCGB2A2, SOD2, CEBPB, ITPR2, NENF, CISD2, GULP1, ZNF652, APLP2, UBE2L3, RNPS1, NUCB2, CNIH4, TMEM219, DKC1, NDRG1, GLA, CTSH, SERPINA5, CEP15, ECI2, UBE2A, RARRES1, CSTB, EIF4EBP1, PSMB7, PDZK1, NPM1, FTL, ATP6V1E1, ANXA3, TRIR, IGFBP2, CMSS1, SF3B6, PCMTD1, PRELID3B, CD44, RASSF1, EEF1B2, RHEB, RAN, ZNF90, RPLP0, SRPRB, VAV3, SNRPA1, ATP5MK, CACYBP, TBC1D9, CCL2, GAL, ANKRD30A, LAMP2, GNAS, TTC14, YTHDF2, PSMC3, TMEM167A, RPL23, MRTO4, HMGN3, MORF4L2, YWHAZ, PCM1, PKIB, WBP2, SNRPC, EIF5A, TAPBP, IDH1, FOXA1, GNL3, MGMT, RPS13, CCT4, CNBP, CEBPG, MAPRE1, TFAP2B, NDUFAB1, ESR1, WDR1, CMYA5, CALM2, CCDC57, UBAP1, LGALS1, GREB1, SPINT1, RPL9, EFHD1, EVL, LGALS3, RPS16, ARHGAP29, CLTA, RPL18A, SLC44A1, EIF4A1, DPP7, SAT1, TUBB, ARPC1B, CYCS, FOS, SMARCA2, IRX5, BLVRB, MT-ND2, CD55, EID1, SHROOM3, BBLN, CAPN2, TPD52L2, FLNB, STC2, RPL22L1, EMP2, TUBA4A, MT-ATP6, CP, SLC35B1, RUNX1, TIMM17A, SDCBP, TKT, TMEM208, HIPK2, HSPA1A, MBTPS1, MRPL14, CLDN3, PNISR, SMOC2, EIF3D, CCT8, BORCS7, TUBB6, CCDC74A, RNASET2, PSMC4, C19orf33, FAM120A, SNRPD1, SELENOK, GTF2I, ZPR1, GJC3, HNRNPA1, STRAP, ENO1, TMEM176B, CFL1, TAT, CASZ1, ELOVL5, MAP1LC3B, ATP6V0B, TNFRSF12A, HSP90AB1, EIF5B, PDZK1IP1, KRT17, STX3, DNAJB9, ACAA1, MLPH, MCCC2, USP53, HSPB1, S100A9, RPL36AL, HTATIP2, TUBA1B, IRX2, ECE1, SELENOW, CCNG2, FKBP5, PHF5A, LMCD1, ACOT9, GUSB, CPE, H2AZ1, POLR1D, CTSD, GMNN, AUTS2, TALDO1, LAMB3, COTL1, TOMM22, KDM4B, NOL7, ENPP1, TOMM40, JUN, NAA20, SURF4, ZC3H15, YBX3, PHLDA2, ERBB4, PSMB2, NABP1, PLP2, EIF3J, RPL31, SRP68, PELO, LAMTOR5, TIMM13, SELENOT, ARPC2, EIF1, UQCRFS1, ADPRS, SPTSSA, GADD45A, MT-ND4, ZNF428, EXOSC4, PGK1, RPL27A, ANGPTL4, RAB7A, IRX3, KRT23, SNRPG, SAA1, PFKP, SMARCA1, MT-ND1, TPT1, ITM2B, SAP18, TBCA, CCT2, DEFB1, H3-3B, GNL2, SSR3, IGF1R, SUSD3, RERE, SCGB1D2, P4HB, ACADSB, CYSTM1, UTP11, S100A11, PA2G4, MGST1, AIG1, SERP1, FBXO32, ATP1B3, COX7A2, RHOA, PI15, ATOSA, CD81, PCNP, SREBF1, TAF1D, CPB1, GLUL, SQOR, NNMT, PLIN3, LDHB, RPF2, MRPL23, ANXA5, PIK3R1, DPM1, CDCP1, MYB, DUSP4, SYTL2, CKS2, ATP5MC2, EIF4E, TM4SF1, SDF2L1, METRN, ID3, SH3BGRL3, RAB5IF, NPY1R, GIPC1, RPL32, TTC3, PHGR1, DDX17, WDR43, HES1, ZFAND2A, RPLP2, NHERF2, ATP6AP1, TRA2B, LRRC26, CA2, PRDX4, CD99, PFDN2, SERTAD1, SLC40A1, TMED9, COX6C, PNP, GALNT6, RHOC, RHOBTB3, CEBPD, ETF1, DCXR, H1-2, RPS27L, ARSD, BOD1L1, RAB32, LAMB2, POMP, SMS, MYL12B, CSRP1, SF1, NGDN, ARHGDIA, AGR3, TAF10, CDKN1A, FKBP4, ISG20, DRAP1, EZR, MBD2, TRIB3, ARF4, CAP1, KRT19, IGFBP4, ATG101, N4BP2L2, MYL6, CA12, CYBRD1, COPE, GATA3, CRIP1, PPA1, VDAC2, ABL2, FSTL3, IER2, GSTO1, SARAF, MACF1, DCUN1D5, MED10, POLD2, PHYHD1, ASH1L, PSMA1, MYL12A, DDX39A

Column: 41467_2023_39059_MOESM10_ESM.xlsx-DEGs_of_LPs-Unnamed_0
Caption: We identified 381 upregulated DEGs and 485 downregulated DEGs in epithelial cells (Supplementary Data **7**)  Supplementary Data 7
Genes (765): COL6A2, RPL5, NSA2, TRAPPC3, TMEM208, CAV2, TMEM165, ATP6V1B2, SNRPD1, SELENOT, CEBPG, WEE1, SDF2L1, KRT15, CSTA, TXN, TMEM147, UQCRQ, DAD1, REEP5, IGFBP3, OSER1, MANF, MAML2, TMSB10, PHLDA1, DNTTIP1, RARRES1, DAPP1, COTL1, RPS27L, KRT16, PTGES3, CYP24A1, CLIC1, ANXA5, ID4, B2M, EIF4E, ANXA11, SPTSSA, RPS10, PFDN2, CCT4, ATF4, PSMB1, NNMT, RAD23B, SQSTM1, ZFP36L2, ELF5, NDUFAF3, RNF114, CARHSP1, KRT10, COBL, DDIT4, RHEB, ITGA2, FAM3C, AGTRAP, OAZ1, AK2, MT-ND5, NDUFB8, NFIX, IFITM3, ARL1, S100A14, SQOR, AREG, ATP1B1, SMS, RPL39, PLAUR, SERPINB3, HNRNPH3, CXCL2, NR2F2, PRELID1, UBE2A, MT-CYB, PHF5A, TALDO1, GIPC1, CYP1B1, HNRNPH1, RPL27A, RPS18, ATP6V1B1, RPS28, TPM4, ANG, SH3BGRL3, BTG3, S100A9, PSMC1, HSPA5, GNG5, CLDN3, TNFSF10, EEF1A1, SF3B6, PPP1R1A, RBM8A, TMED9, VAMP8, S100A16, PKM, MT-ND4, TMEM45A, NBEAL1, GUK1, CLDN1, PPIF, EID1, SELENOS, CHMP4B, BACE2, MORF4L2, FOSB, MT1X, CRB3, PPP1R1B, GHITM, PSMC4, MARCKSL1, BTG2, SELENOK, MGLL, LDHB, EIF2S2, TGFBI, BLVRB, AKR1C2, LAMB3, APOE, DSTN, FOXC1, COX6A1, S100A7, SEC61B, ADRM1, MED10, CSTB, MAL2, TOMM20, ODC1, ATP6V0B, AKR1C3, FDCSP, GCLM, SOD1, TRPS1, GSTA1, EPHB3, PFN1, RAB1A, EIF6, RHCG, CD55, GOLGA8A, PRDX1, UCHL3, MAP2K3, DDX17, DUSP1, TFF1, TRMT112, VCP, ERO1A, S100A1, BNIP3, ROPN1B, SOX4, RABAC1, PSMB5, GADD45A, CYSTM1, PSMB3, PSMC3, PRDX5, ALDOA, CTSC, NR4A1, CFL1, REEP3, LCN2, CHCHD2, CDKN1A, SURF4, SRI, CALML5, PSMD2, RPL32, RPL29, NUTF2, HSPA1A, CCL28, CORO1C, S100A8, CXCL1, TNFRSF12A, GLRX3, RACK1, NFIB, MRPL52, ROPN1, CHTOP, LURAP1L, SLC3A2, GPM6B, RPS11, ACP1, ZNF90, CIAO2B, PDLIM3, PERP, SLPI, LRRFIP2, OLFM4, DSP, KIT, ARLN, EIF4A1, CAPN2, ZFAND6, SNRPA1, IER2, PRELID3B, TBCA, APCDD1, PFDN6, ARF4, GAPDH, RPL31, BIRC3, HLA-C, IQGAP2, MGP, RAB5IF, PSMA4, DNAJB9, RPS24, H1-0, TCN1, AKAP13, LAMTOR5, RPL37, MT-ATP6, MALL, SORBS2, ARL4C, SVIL, PPP1R10, CD59, PPP2CA, ATP5MF, GUCY1A1, TFAP2C, ANKRD30A, CCT5, SNX3, RAB11A, SNRPG, RPL28, CHI3L2, MTHFD2, SRP19, SEC61G, SOD2, CX3CL1, TFF3, GALNT1, PPP4C, DRAP1, JUN, RNF7, DDX39A, B4GALT1, APP, SNU13, RPS19BP1, HLA-A, SCGB2A2, FBXO32, ATP5MK, INTS6, POMP, NCOA7, SCGB3A1, RGS2, EIF5, EMP1, SCGB2A1, PSMD12, SELENOP, DPM1, PPIB, MT-CO3, ALKAL2, PMAIP1, ADM, DBI, ARPC1B, TIMP1, CIB1, S100A6, RPS8, NDUFA6, PEBP1, RPL30, BRK1, RPL7, RAD23A, MIDN, FTH1, CHMP2A, MAP2K2, CD68, S100A10, PSMD8, VAPA, AKR1B1, EMC3, CST6, HNRNPA0, SPHK1, SPCS3, MT-CO1, PSMD4, STRAP, HSBP1, MZT2B, EIF4EBP1, NUPR1, TUBB, GABRP, NDFIP1, UBE2D2, MMADHC, RHOA, SDCBP2, ANPEP, OAT, TXNRD1, MRPS18A, NFIA, GSTP1, UQCRFS1, NOP10, ARPC2, PHLDA2, PDIA3, ATF3, MRPL51, FCGRT, SLC12A2, MYDGF, MGST1, SAA2, IGFBP5, VPS51, CFB, KLK10, GADD45GIP1, CHMP2B, TMED2, EMC6, WDR45B, RASL10A, HSPB1, NACA, UFM1, GOLGB1, IER5L, YWHAH, ISG20, FXYD5, COX7A2L, ACOT9, TM2D2, RPL18, RTN4, RAN, CIRBP, ATP5MC2, DHRS7, HMGA1, TPM1, UPP1, PLP2, SPARCL1, HMGN3, RPL36AL, LGALS3, COX7A2, CXCL5, TACSTD2, NR4A2, CD81, TNIP1, WFDC2, NTMT1, PDCD4, ADAM9, CAVIN3, FOS, SLC2A1, MT2A, GOLGA8B, MCFD2, SRP68, FBLN5, TNFAIP6, SPINT1, PRP4K, DEPP1, COX7B, SELENOM, ALDH1A3, TM4SF1, PEG10, TLE4, ARPC5L, EIF5A, MIEN1, UBL5, KRT6B, CD47, CCDC124, CALU, PPP1R16A, PSMB7, PRDX4, PIK3R1, CYP1A1, SDCBP, TPI1, SERPINB1, NUCKS1, DYNLT1, STIP1, VDAC1, MORF4L1, RHOB, CTNNB1, NUDC, RPL7A, RAB2A, ATP6V1G1, DST, RPS4X, PSMB2, ANAPC11, TC2N, CDCP1, ID2, GOLT1B, KYNU, SFN, TTLL4, TCP1, PDLIM4, CDC42EP1, SYNM, FZD7, MUCL1, ANXA1, NSFL1C, HSPA1B, PHLDA3, GTF2I, TMSB4X, KRT7, PDXK, SERPINB4, FBXO2, SRA1, PSMD7, DNAJB11, BZW1, HMOX2, GLRX, SFRP1, LGALS1, RPL12, H3-3B, VNN1, AUP1, HMOX1, SLC43A3, NAA20, BCAP31, EIF4H, TUBB6, NEDD8, FDFT1, ANXA3, PGAM1, CEBPB, PSMD11, CXCL17, CD14, TAF10, CITED4, FTL, TYMP, RSRP1, TPD52L2, UBE2L3, APEX1, CXCL8, EGR3, RGCC, EIF1, RPS21, NOL7, RPL3, SERP1, SCGB1D2, PRR13, CXCL16, MIF, ARPP19, NTRK2, SYNE2, ATP6V1E1, RBM3, GORASP2, SAP18, KRT19, IRX3, RAB7A, TRAM1, YBX1, CISD2, ENO1, UQCR11, UTRN, PIM3, ACTR3, KRT14, PIK3C2G, TMBIM1, UQCR10, HES4, NPC2, MT-ND3, SLC16A3, ANGPTL4, FDPS, MFGE8, CHMP5, CNIH4, SPCS2, ABL2, TOB1, NDRG1, KRT6A, CYBA, RALA, WTAP, CACYBP, CD44, CDC42EP5, MMP7, SAT1, SNORC, RERG, AK1, SNRPB, TPT1, KLK6, CD63, INSIG1, SSBP1, PCMT1, H1-2, RPL10A, CYC1, NPDC1, NFE2L2, UBE2D3, MT-ND4L, MYL6, POLR2L, SH3BGRL, ITPR2, COX17, LDHA, ARHGDIA, ATP1B3, IRX2, EEF1B2, KRT81, G0S2, HTATIP2, RPS17, JUNB, CCL20, PSMB6, WDR1, ZFP36L1, GRPEL1, IGFBP7, DEFB1, BEST1, NQO1, SSR3, KDELR2, SERPINB7, CCL2, MRFAP1, LRRC75A, JUND, ORMDL2, COXFA4L3, C19orf53, YWHAQ, SLIRP, TNF, MT-CO2, CCNL1, BTG1, PBX1, NOP53, IRF2BP2, KLF6, MYL12B, ARL4A, ATP5ME, CLTB, AKR1C1, PSMD14, IRX1, EIF2S3, CALM2, SNRPD2, ZFP36, CD24, PSME2, FHL2, PSMA3, MYL12A, SELENBP1, PSMA7, ELOC, EIF3I, FMO2, CNN3, H2AZ1, LRRC59, ROMO1, PTP4A1, PIGR, DERL2, DUSP14, PRSS8, KRT23, FOLR1, PTPRF, RHOC, ETV6, OSMR, EIF4B, LTF, PDZK1IP1, UAP1, BAMBI, PEA15, VDAC2, RPS23, GPAT3, ACTB, PCNP, CLDN7, ATP5MJ, S100A2, CRABP1, ANXA2, SNRPE, SBDS, FOSL1, NCALD, RBX1, EGR1, GNAS, EIF2S1, KRT17, RPS9, SAA1, COPZ1, PIP, CDKN1C, ATP6V0E1, PGK1, TUBA4A, BAX, PLSCR1, CDC42, MARCKS, TMEM238, NME1, RPL13, PLAAT4, PFKP, IMP4, AKIRIN2, KLF2, ADIRF, PTMS, RAB10, CDC26, H2BC5, ZNF706, SERPINE2, EFHD1, COPE, RPL34, BOD1L1, PPP2R2A, FKBP1A, MRPS15, MAP1LC3B, MT-ND1, RNF181, IFITM2, CAP1, HLA-B, S100A11, CHI3L1, PSMA1, TNFAIP2, TTYH1, GSTO1, ARF1, EIF4E2, CYP27A1, ELAPOR1, LRRC26, TMBIM6, TUBA1A, SF1, TUBA1C, MRPL47, PI3, TKT, CYCS, WBP2, HNRNPC, PNRC1, MT-ND2, PRSS22, LYPD3, TMEM258, EPS8, METRN, NASP, USP53, H3-3A, TIMM17A, PLIN3, CRACR2B, CTSB

Column: 41467_2023_39059_MOESM10_ESM.xlsx-DEGs_of_BCs-Unnamed_0
Caption: We identified 381 upregulated DEGs and 485 downregulated DEGs in epithelial cells (Supplementary Data **7**)  Supplementary Data 7
Genes (526): AQP1, ITGBL1, IL17B, PHF3, ARPC2, ANAPC11, SAT1, SCGB3A1, MSN, FKBP2, MT-ATP6, DDIT4, NHP2, POLR2F, BOC, DST, PIBF1, SCGB1D2, MLPH, TMT1A, PFN1, B2M, CHMP4B, MT-ND1, NTN4, PLXDC2, S100A14, COL18A1, KMT2A, LRRC59, DBI, ELOC, UQCR10, EIF5A, CTSB, ATP1B3, ANKMY2, ZNF593, GAS6, S100A6, CARHSP1, CSTB, CCN1, OXTR, SYT8, ANXA2, CISD1, PPA1, DCUN1D5, TMEM141, NDUFS5, ALDOA, PDE1C, FOS, BAX, PSMB7, TFF1, NTRK2, SPP1, GPM6B, KRT6B, CPQ, WDR86, PRELID1, GRIA4, ARL4C, MEA1, SON, TYMP, TUBA1C, SESN3, BCLAF3, AK1, ITM2B, SERP1, NFIA, SERPINI1, ZDHHC12, NFAT5, MATN2, COX5A, TRAPPC1, DAD1, RPL18A, RAN, HMGA1, ZFP36L2, CRYAB, ARPC1B, IFITM3, SNU13, OGFRL1, TESC, GNAS, SEC61G, TFAP2C, ATP5ME, CD63, GPX4, ORMDL2, KDELR2, SAA1, NBEA, CSRP1, SERINC2, CXXC5, KCTD12, PSMB5, RPL7, APOD, POSTN, S100A9, SLC2A1, PIK3C2G, SELENOP, HTRA1, IRAG1, CIAO2B, ZNF91, BMP5, LYRM4, TUBB, COX7C, SNRPD1, COPZ1, NPTN, LDHA, METRN, RPS16, ID4, PPDPF, NOP10, AK2, TMEM238, PSMC3, CPE, UBE2D3, PRDX4, ECRG4, IFITM2, MRPS18A, GOLGA8B, CITED4, PIK3R1, SOD2, UQCC2, SLMAP, HEY1, ITGB5, RPS4X, SNRPE, HSBP1, PHF5A, MRPS7, ID3, APRT, MAP9, TPM2, TGFBI, H2AZ1, COL4A2, VKORC1, NEXN, TMEM147, RPL31, SYNPO2, HACD3, TXNDC17, CXCL16, COL14A1, EMC4, EIF4EBP1, PSMA7, COX6A1, ATP2B1, RPS20, GSTO1, MT-ND5, TRNP1, NNMT, NREP, CPXM1, MIF, PRDX1, RPL21, CDKN1C, AZGP1, SF3B5, IRX5, MRGPRX3, TBCB, TIMM13, KRT7, MIEN1, TMED9, ATP6V1F, IGFBP5, CHCHD2, PSMB2, TMEM134, SEMA3C, DYNLT1, FHL2, TEAD1, MT-CYB, PLPP3, RPL27A, WLS, EMP3, RBM8A, ZMAT1, KRT17, MRPL47, ACTA2, TOMM5, PRDX5, AHR, RAB11A, JOSD2, SORBS2, MRPS6, ETV1, OAZ1, MRPL13, TNNI2, SLC16A3, UPP1, MUCL1, BCAM, UBL5, TNFRSF12A, DENND2B, RPL38, BOD1L1, SNRPA1, FGFR2, PDGFA, SPARCL1, BRK1, KIF13A, SSR4, KRTCAP3, ATOX1, SLC8A1, TMEM54, CD44, TIMP1, GRP, ITGB1, COX7B, S100A10, SLIRP, RBMS3, SEC61B, CD59, ANO1, ATP5MK, RPL36AL, SFRP1, ITPR1, RPLP2, FXYD5, TAX1BP3, GAN, IL17RD, TMBIM1, GRAMD2B, FABP4, MXRA8, SUMO1, PLAUR, LUZP2, NBEAL1, RAB38, MT2A, SHPRH, OST4, ARRB1, A2M, PSMB3, RPL3, ZNF704, GSTP1, YBX1, PSME2, CMYA5, HSPA1B, NRG2, DMD, RPA3, SH3BGRL, PSMB6, SH3BGRL3, CSAD, PFDN4, MT-ND4, PSMD7, CNN1, RCAN1, WFDC2, LAMTOR5, PTTG1, COX8A, APLN, CNIH4, PIP, NDRG1, SEMA6D, UQCRH, ANGPTL4, SNRPD2, RPL23, DAB2, SUGCT, RBX1, SULF1, KIAA1217, CENPC, CIB1, S100A11, TGFBR3, IL32, UBA52, APOE, TAGLN, SFRP2, ITM2A, TMSB4X, CXCL14, TAF9, CRIM1, CHI3L1, PGK1, PGAM1, HSPA1A, MMP7, MME, SYNM, ATP5MJ, MANF, COPE, MRPL18, TM4SF1, RPL13A, STAC2, S100A1, ID1, TPI1, DEPP1, NDUFAF2, DDX5, IRX1, FOSB, TMEM219, MYL9, MYDGF, MT-ND3, SFT2D1, AGTRAP, TF, SYNGR2, ATP6V0B, RPS25, TSPO, UCHL3, ANK3, TAGLN2, HSPB1, MRPL52, OCIAD2, MAD2L2, NFIB, CTSC, SMIM29, CKS1B, UQCRQ, EPM2AIP1, PURA, AGR2, PFDN6, CCDC136, ITGA11, EGR1, ATRX, EDN3, FRZB, RPS17, TFF3, RHOU, DGUOK, COBLL1, CFL1, GLT8D2, SNRPG, TMEM256, GADD45GIP1, FTL, LSM4, TXN, ZNF90, FTH1, MT-CO3, CRISPLD1, POLR2I, RHOC, ADAMTS5, DIPK2A, JPT1, CLIC1, TRIM47, NDUFA6, OSMR, BANF1, TBCA, RNF7, THSD4, NPC2, KRT81, PLP2, PIN4, SLC25A39, HLA-B, NDUFB8, CAVIN3, GOLGA8A, PSMA3, MICOS13, TRMT112, LGALS1, TMSB10, RPSA, RARRES1, NR2F2, CTSF, CD81, MT-CO1, SCUBE2, SSPN, RNF181, SERF2, SAMD5, IRF6, METTL5, EIF4E2, CXCL8, S100A16, FBXL22, LEMD1, TRPS1, PHLDA2, TPM1, VAMP8, BEST1, PKM, IMP4, RPL35, MYH11, COL4A1, GAPDH, FMOD, SCGB2A2, SFN, TMEM258, GBP1, RAB13, RPL4, RPS12, ADCY1, FABP5, CALM3, S100A2, HLA-DRA, BNIP3, LGR6, FMO2, LMOD1, CLDN7, CEP126, SAA2, RSRP1, ACP1, CC2D1A, JUND, POMP, TNRC18, PMEPA1, NPM3, CYP26A1, CRYM, COX7A2, FXYD3, TMEM98, CALM2, HINT1, METTL26, ADIRF, PRR13, ATP5MF, KLHL13, CIRBP, ASH1L, SCPEP1, CYC1, INTS6L, SEMA5A, MRPL51, COX17, RPL27, PTPN14, NQO1, PLCB1, TUBB6, ALDH7A1, PFDN2, GASK1B, IRX2, DDX17, TIMP3, FDPS, IFI27, SQSTM1, TSHZ2, IL11RA, MGST1, CAVIN2, PPP1R12A
